Paper: PMC5630190
Gene lists read by software from the paper's tables and supplementary files (Rummagene). Names were converted to human gene symbols, whatever the organism studied; row order is not kept.

Column: main.nxml--Gene
Caption: of a causal relationship between methylation and expression at eight of the ten loci (**Table 4**)  Results of Analysis Investigating Causal Relationship between Methylation and Expression via Two-Sample MRABOADCY3ADIPOQAPOA1APOBSORT1FADS1IL6R
Genes (8): ADCY3 ABO APOA1 APOB SORT1 ADIPOQ IL6R FADS1

Column: mmc2.xlsx-Table_S10-Unnamed_3; mmc2.xlsx-Table_S11-Unnamed_3
Caption: across the genome. An overview of the regulatory data used can be found in **Table S9**  Spreadsheet S1. Tables S9–S12
Genes (9): ABO LEPR APOA1 FADS1 ADIPOQ SORT1 ADCY3 APOB IL6R
